Paper: PMC5150883
Gene lists read by software from the paper's tables and supplementary files (Rummagene). Names were converted to human gene symbols, whatever the organism studied; row order is not kept.

Column: srep38871.nxml--Gene_symbol
Caption: gastric tissue (B) were taken from each patient during surgical resection. Proteins from samples **3**  Proteins that are downregulated in gastric cancer by iTRAQ analysisACO2NDUFS1NNTIDH2HBBSELENBP1ACAT1UQCRC1HADH
Genes (9): ACAT1, ACO2, HADH, HBB, IDH2, NDUFS1, NNT, SELENBP1, UQCRC1
